Gene lists read by software from the paper's tables and supplementary files (Rummagene). Names were converted to human gene symbols, whatever the organism studied; row order is not kept.

Genes (8): VEGFA GAPDH IL10 CCL2 SELE SELP IL6 ICAM1
Column: fcimb-15-1584663.nxml-Table_1-Genes

Genes (7): IL6 ICAM1 VEGFA IL10 SELE SELP CCL2
Column: fcimb-15-1584663.nxml-Table_2-Unnamed_0; fcimb-15-1584663.nxml-Table_3-Unnamed_0

Paper: PMC12170705
